Paper: PMC12178793
Gene lists read by software from the paper's tables and supplementary files (Rummagene). Names were converted to human gene symbols, whatever the organism studied; row order is not kept.

Column: mmc3.xlsx-Genes_in_Response_to_DNA_Damage-Signal_transduction_in_response_to_DNA_damage_pathway
Genes (24): ACER2, ATM, BRCC3, CDC5L, CEP63, CLOCK, EIF2AK4, ETAA1, FANCD2, FOXO4, MAPK3, MDM2, MYO6, PAXIP1, PLK1, PRKDC, RINT1, RPS27L, TAOK1, TFAP4, TOPBP1, TP53BP1, ZMPSTE24, ZNF385A

Column: mmc3.xlsx-Genes_in_Response_to_DNA_Damage-DNA_integrity_checkpoint_signaling_pathway
Genes (18): ATM, BRCC3, CDC5L, CEP63, CLOCK, EIF2AK4, ETAA1, FANCD2, FOXO4, MDM2, PLK1, PRKDC, RINT1, RPS27L, SETMAR, TAOK1, TOPBP1, TP53BP1

Column: mmc3.xlsx-Genes_in_Response_to_DNA_Damage-DNA_damage_checkpoint_signaling_pathway
Genes (17): ATM, BRCC3, CDC5L, CEP63, CLOCK, EIF2AK4, ETAA1, FANCD2, FOXO4, MDM2, PLK1, PRKDC, RINT1, RPS27L, TAOK1, TOPBP1, TP53BP1

Column: mmc3.xlsx-Genes_in_Response_to_DNA_Damage-Double-strand_break_repair_pathway
Genes (27): ATM, BRCC3, DCLRE1A, DDX1, ERCC4, EYA3, FANCD2, NABP1, NIPBL, PALB2, PRKDC, RAD51C, RBBP8, RECQL, REV3L, RIF1, SETD2, SETMAR, SETX, SMARCAD1, SMC5, SMC6, SMCHD1, TP53BP1, TRIP12, UBR5, XRCC5

Column: mmc6.xlsx-Enhancer-Gene_Pairs-Target_gene
Genes (125): ABCA8, ACO1, ACSL3, ADRA2C, AGFG1, AGPAT2, AKIRIN2, ALB, ALPK2, ANKRD9, APOB, ARHGAP12, ATRAID, B3GALT6, B4GALNT4, BCOR, BROX, C1orf159, CALML6, CCR7, CDC34, CDC73, CDK5RAP2, CDKN2C, CIDEC, CPSF4L, DAGLA, DUSP9, ENAH, F11, FGFR3, FOXN3, FRS3, FUT8, GAL3ST2, GDAP2, GFPT1, GORASP2, GRIFIN, GRIN1, GSTA2, GTF3A, HEPACAM, HNMT, HPCAL1, HSP90AB1, HSPB1, ID2, IFT81, IL1R2, INPP5F, IRS1, ISM2, JPH4, KIAA2013, LAPTM4A, LOXL4, MAP3K8, MAPRE2, MAT1A, MAX, MSRB1, MYBL2, NDUFS7, NEK3, NEU4, NFIX, NTMT1, OLIG3, PACSIN3, PARN, PCBP1, PDGFA, PHYHD1, PIERCE1, PLBD2, PLEKHG6, PLXND1, POFUT2, PRKCZ, PSMD9, PSRC1, PTBP1, PTGES2, PTTG1IP, RAD23B, RANGRF, RHOB, RNF223, ROCK2, SAA4, SBK3, SDC1, SEMA6B, SERINC2, SESTD1, SH3GLB1, SLC25A19, SLC25A30, SLC25A45, SLC2A4, SLC9A8, SMAD7, SOX18, SPOCK2, SRP9, STC2, SULT2A1, TACC3, TCF7, TCFL5, TECTB, TH, TNKS, TRIM71, TUBB2A, TUBD1, UPF3B, VPS37D, XTBD1, ZBTB42, ZIM2, ZNF557, ZNF778, ZSCAN4
